Gene lists read by software from the paper's tables and supplementary files (Rummagene). Names were converted to human gene symbols, whatever the organism studied; row order is not kept.

Genes (6): SLC1A5 SLC29A1 SLC2A1 SLC4A4 SLC7A11 SLC7A5
Column: 41598_2022_Article_23764.nxml--Name
Caption: All characteristics and color codes are referred in Fig. 1. The alignments are: (a) SLC**3**  RMSD between native solute carrier transporters, their water-soluble QTY variants, and crystal structuresSLC2A1SLC7A11SLC4A4SLC1A5SLC7A5SLC29A1

Paper: PMC9684436
